Paper: PMC11387180 (part 2 of 3)
Source: Rummagene, which extracts columns of genes from supplementary tables. Genes are given as human symbols even where the study used another organism, and not in the table's order.

Column: DataSheet2.XLSX-MG_to_human-Unnamed_15
Genes (2430): A1CF, AAAS, AACS, AAMDC, AARS1, AARS2, AASDHPPT, ABAT, ABCB6, ABCB7, ABCB8, ABCC2, ABCD1, ABCD3, ABCE1, ABCF1, ABCF2, ABCG2, ABHD11, ABHD12, ABHD16A, ABI1, ABRACL, ABRAXAS2, ACACA, ACAD8, ACADVL, ACAP2, ACBD3, ACE, ACIN1, ACO1, ACOT11, ACOT13, ACOT4, ACOT7, ACOT9, ACOX1, ACOX2, ACP3, ACP6, ACSL1, ACSL4, ACSL5, ACSM3, ACSS1, ACSS2, ACTA1, ACTG1, ACTL6A, ACTR10, ACTR1A, ACTR1B, ACY3, ACYP1, ADAM17, ADARB1, ADD1, ADD3, ADGRG1, ADGRG7, ADH1A, ADH5, ADI1, ADIPOR2, ADNP, ADO, ADPRS, ADSL, ADSS2, AFDN, AFG1L, AFG2A, AGAP3, AGFG1, AGK, AGMO, AGO2, AGPAT3, AGRN, AHCTF1, AHCY, AHCYL1, AHSA1, AIFM1, AIFM2, AIMP2, AIP, AK2, AK3, AKAP1, AKAP8, AKAP9, AKR1E2, AKR7A2, AKTIP, ALB, ALCAM, ALDH18A1, ALDH1B1, ALDH1L1, ALDH2, ALDH3A2, ALDH5A1, ALDH6A1, ALDH7A1, ALDOB, ALG11, ALG2, ALG8, ALG9, ALKBH5, ALYREF, AMDHD2, AMFR, ANAPC1, ANAPC5, ANKFY1, ANKRD17, ANKZF1, ANO10, ANO6, ANPEP, ANTKMT, ANXA1, ANXA10, ANXA11, ANXA13, ANXA2, ANXA3, ANXA4, ANXA5, ANXA6, ANXA7, ANXA8, AP1B1, AP1G1, AP1S1, AP2A1, AP2A2, AP2B1, AP2M1, AP2S1, AP3B1, AP3S1, APC2, APMAP, APOO, APOOL, APPL2, AQP9, ARAF, ARCN1, ARF4, ARFGAP1, ARFGAP2, ARFGEF1, ARFIP2, ARHGAP1, ARHGAP10, ARHGAP17, ARHGAP27, ARHGDIA, ARHGEF7, ARID1A, ARID5B, ARIH1, ARIH2, ARL3, ARL6IP1, ARL6IP5, ARL8A, ARL8B, ARMC10, ARMC8, ARPC1A, ARPC1B, ARPC3, ARPC5, ARRB1, ARSA, ART4, AS3MT, ASAH1, ASAH2, ASCC1, ASCC3, ASF1A, ASH2L, ASNS, ASPH, ASPSCR1, ASS1, ATAD1, ATG16L1, ATG3, ATG4B, ATG5, ATG7, ATIC, ATL2, ATOX1, ATP13A1, ATP1B1, ATP2A2, ATP2B1, ATP5F1B, ATP5F1C, ATP5F1D, ATP5F1E, ATP5IF1, ATP5ME, ATP5MF, ATP5MG, ATP5MK, ATP5PB, ATP5PD, ATP5PO, ATP6AP1, ATP6AP2, ATP6V0A1, ATP6V1A, ATP6V1B2, ATP6V1D, ATP6V1E1, ATP6V1F, ATP6V1H, ATP8A1, ATP8B1, ATP9A, ATPAF2, ATXN10, ATXN2, ATXN2L, ATXN3, AURKA, AURKB, B4GALNT1, B4GALNT2, B4GALT1, BABAM1, BABAM2, BACC1, BAG6, BAIAP2L1, BAK1, BANF1, BAP1, BASP1, BAX, BAZ1A, BCAP29, BCAP31, BCAS1, BCAS2, BCAT2, BCCIP, BCL2L13, BCL2L14, BCL2L15, BCLAF1, BCO2, BDH1, BET1L, BIN1, BIRC5, BLVRA, BLVRB, BOD1L1, BOLA1, BOLA2, BPHL, BPNT2, BRCC3, BRD4, BRD7, BRI3BP, BRIX1, BRK1, BTF3, BTN1A1, BTN3A2, BUD23, BZW1, BZW2, C11orf58, C11orf68, C1GALT1C1, C1QBP, C1orf116, C5orf15, CA8, CAB39, CACTIN, CACYBP, CAD, CAMK2D, CAMK2G, CAMSAP3, CANT1, CAP1, CAPG, CAPN1, CAPN2, CAPN7, CAPNS1, CAPRIN1, CARF, CARM1, CARMIL1, CARS1, CASK, CASP1, CASP3, CASP7, CASP8, CASP9, CBR1, CBR4, CBX1, CBX5, CCDC167, CCDC22, CCDC47, CCDC50, CCDC51, CCDC6, CCDC88C, CCL25, CCNB1, CCNK, CCT3, CCT5, CCT6A, CCT7, CCT8, CD151, CD36, CD47, CD63, CD81, CD82, CD9, CDC123, CDC16, CDC23, CDC27, CDC40, CDC42BPG, CDC50B, CDC73, CDCP1, CDH1, CDHR2, CDHR5, CDIPT, CDK11B, CDK12, CDK13, CDK18, CDK5RAP3, CDK9, CDS1, CDS2, CDV3, CDX2, CEBPZ, CELF1, CENPV, CEP170B, CEP55, CERS2, CERS4, CERS6, CERT1, CES1, CETN2, CFAP20, CFB, CFDP1, CFL1, CGAS, CGGBP1, CGREF1, CHAF1B, CHAMP1, CHCHD2, CHCHD6, CHD8, CHEK1, CHGB, CHID1, CHKB, CHMP1A, CHMP2A, CHMP4B, CHMP5, CHMP6, CHP1, CHRAC1, CHTF18, CHTOP, CIAO1, CIAO2A, CIP2A, CISD1, CKB, CLCA1, CLCA2, CLDN3, CLDN4, CLIC1, CLIC6, CLINT1, CLIP1, CLIP2, CLNS1A, CLP1, CLPB, CLPTM1L, CLRN3, CLU, CLYBL, CMC1, CMSS1, CMTM4, CMTM6, CMTR1, CNBP, CNDP2, CNNM4, CNOT1, CNOT11, CNOT2, CNOT9, COA3, COA7, COG2, COG3, COG5, COIL, COLGALT1, COMMD2, COMMD3, COMMD5, COPB1, COPG1, COPS4, COPS5, COPS6, COPS7A, COPS7B, COPS8, COPZ1, COQ3, COQ4, COQ6, COQ8A, COQ8B, COQ9, CORO2A, COX20, COX6A1, COX6B1, COX7A2, COX7A2L, COXFA4L3, CPN1, CPNE3, CPO, CPPED1, CPSF1, CPSF2, CPSF3, CPSF6, CREBZF, CREG1, CSDE1, CSN2, CSN3, CSNK1D, CSNK2A1, CSNK2A2, CSNK2B, CSRP2, CST6, CST7, CTC1, CTDP1, CTDSPL, CTDSPL2, CTH, CTNNB1, CTNNBL1, CTPS1, CTSA, CTSC, CTSD, CTSL, CTTN, CTU2, CUL5, CUTC, CUX1, CWC27, CWH43, CYB5A, CYB5R1, CYBRD1, CYCS, CYP4F3, CYP51A1, CYRIB, CYSTM1, DAND5, DAP3, DAPK3, DARS1, DAXX, DBT, DCAF11, DCAF13, DCAF7, DCAF8, DCHS1, DCLK1, DCP1A, DCPS, DCTN2, DCTN3, DCXR, DDB1, DDC, DDR2, DDRGK1, DDX19A, DDX20, DDX21, DDX28, DDX39A, DDX3X, DDX41, DDX5, DDX52, DDX6, DECR1, DECR2, DEFA5, DEGS1, DEGS2, DENND10, DENND4C, DEPTOR, DERA, DERL1, DFFA, DHRS1, DHRS11, DHRS13, DHRS3, DHRS4, DHRS7B, DHX15, DHX29, DHX30, DHX32, DHX33, DHX36, DHX8, DHX9, DIDO1, DIMT1, DIS3, DIS3L2, DKC1, DLAT, DLC1, DLD, DLG4, DLST, DMAC2L, DMBT1, DNAAF5, DNAH17, DNAJA2, DNAJA3, DNAJB11, DNAJC1, DNAJC19, DNAJC2, DNAJC21, DNAJC3, DNAJC5, DNAJC7, DNAJC8, DNASE1, DNM1, DNM2, DNPEP, DNPH1, DNTTIP2, DOCK11, DOP1B, DPEP1, DPF2, DPH1, DPP4, DPP7, DPP9, DPYSL2, DPYSL3, DRAM2, DRG1, DSC2, DSG2, DSTN, DTD1, DTX3L, DTYMK, DUSP3, DYNC1H1, DYNC1I2, DYNC1LI1, DYNC1LI2, DYNLRB1, DYNLT1, DYRK1B, EBNA1BP2, ECI1, ECPAS, EDC3, EDC4, EDEM3, EEA1, EEF1A1, EEF1AKMT2, EEF1B2, EEF1D, EEF1E1, EEF1G, EEF2, EEFSEC, EFNB1, EHD1, EHF, EHHADH, EHMT1, EHMT2, EIF1, EIF2A, EIF2AK2, EIF2B1, EIF2D, EIF3A, EIF3B, EIF3C, EIF3D, EIF3E, EIF3F, EIF3G, EIF3H, EIF3I, EIF3K, EIF3L, EIF4A1, EIF4A2, EIF4A3, EIF4E, EIF4E2, EIF4G2, EIF5B, EIPR1, ELAC2, ELAVL1, ELF3, ELOA, ELOB, ELOC, ELOVL2, ELP1, ELP2, ELP4, EMC1, EMC10, EMC2, EMC3, EMC4, EMC6, EMC8, EMD, EMG1, EML4, ENO1, ENPP3, ENTPD5, ENTPD7, ENY2, EP400, EPB41L3, EPB41L4B, EPHA2, EPHB2, EPHB3, EPHX1, EPPK1, EPRS1, EPS15, EPS15L1, EPS8L2, EPS8L3, ERAP1, ERBB2, ERBB3, ERBIN, ERCC2, ERCC3, ERCC6L, ERGIC1, ERGIC3, ERLEC1, ERLIN1, ERLIN2, ERMP1, ERO1A, ERP29, ESF1, ESPN, ESRP1, ESRP2, ESRRA, ESYT1, ESYT2, ETFB, ETHE1, ETV6, EVI5, EWSR1, EXOC1, EXOC2, EXOC3, EXOC5, EXOC7, EXOG, EXOSC1, EXOSC10, EXOSC3, EXOSC4, EXOSC6, EXOSC8, EXOSC9, EZH2, EZR, F11R, FAAH, FABP1, FABP2, FADS1, FAF1, FAF2, FAHD1, FAM107B, FAM114A2, FAM120A, FAM162A, FAM234A, FAM234B, FAM3B, FAM3C, FAM50A, FAR1, FAR2, FARP1, FARS2, FARSB, FAS, FASTKD2, FASTKD4, FBLIM1, FBXO22, FBXO3, FBXW11, FCF1, FCSK, FDX1, FDXR, FEN1, FERMT1, FGD4, FHIP1B, FHL2, FHL3, FHOD1, FIS1, FKBP11, FKBP15, FKBP1A, FKBP2, FKBP3, FKBP4, FKBP8, FLAD1, FLII, FLNA, FLNB, FLOT1, FMO2, FN1, FNBP1L, FNBP4, FNDC3A, FOSL2, FOXA1, FOXK1, FOXP1, FOXRED1, FRK, FRMD8, FSD1L, FTH1, FUNDC2, FUOM, FUS, FXN, FXR2, FYCO1, FYTTD1, G3BP1, G6PC1, G6PC3, GABPA, GAL3ST2, GALK1, GALM, GANAB, GAPDH, GAPVD1, GAR1, GART, GATB, GATD1, GC, GCAT, GCFC2, GCLC, GCLM, GCN1, GDA, GDI1, GDI2, GDPD1, GET4, GFM1, GFM2, GFUS, GGACT, GHITM, GHRL, GID8, GIPC1, GK2, GLB1, GLIPR2, GLOD4, GLRX, GLRX3, GLRX5, GLS, GLUD1, GLUL, GLYAT, GLYR1, GNAI2, GNAQ, GNAS, GNE, GNL1, GNL2, GNL3, GNPAT, GNPNAT1, GOLGA7, GOLIM4, GOLM1, GOLPH3, GOLPH3L, GOLT1B, GORASP2, GOSR1, GOSR2, GOT2, GPAA1, GPALPP1, GPAM, GPATCH8, GPCPD1, GPHN, GPKOW, GPRC5A, GPS1, GRAMD2B, GRHPR, GRK3, GRP, GRTP1, GRWD1, GSDMD, GSTM2, GSTM3, GSTP1, GSTT2, GSTZ1, GTF2B, GTF2E1, GTF2E2, GTF2F1, GTF2F2, GTF2I, GTPBP3, GTPBP4, GTPBP6, GUCY2C, GUK1, GXYLT1, H1-0, H1-1, H1-2, H1-4, H1-5, H2AJ, H2AX, H2AZ2, HACD3, HACL1, HACL2, HADH, HADHB, HAGH, HARS1, HARS2, HAUS3, HAX1, HBS1L, HCCS, HCFC1, HCRT, HDAC1, HDGF, HDHD3, HDHD5, HELLS, HGH1, HID1, HIF1A, HINT1, HIP1R, HM13, HMBOX1, HMBS, HMG20A, HMGA1, HMGA2, HMGB1, HMGB2, HMGB3, HMGCS1, HMGN1, HMGN2, HMGN5, HMMR, HMX3, HNF1A, HNF4A, HNF4G, HNRNPA0, HNRNPA1, HNRNPA2B1, HNRNPA3, HNRNPAB, HNRNPC, HNRNPD, HNRNPDL, HNRNPF, HNRNPH1, HNRNPH2, HNRNPK, HNRNPL, HNRNPLL, HNRNPM, HNRNPUL1, HNRNPUL2, HPCAL1, HPDL, HPGD, HPRT1, HSCB, HSD17B10, HSD17B11, HSD17B12, HSD17B13, HSD17B8, HSDL1, HSDL2, HSP90AA1, HSP90AB1, HSP90B1, HSPA13, HSPA5, HSPA8, HSPA9, HSPD1, HSPH1, HTATIP2, HTRA2, HTT, HYDIN, HYPK, IARS1, IBA57, IBTK, IDH1, IER3IP1, IFI30, IFI35, IGF2R, IL10RB, IL1RN, ILF2, ILF3, IMMT, IMP3, IMP4, IMPA1, IMPDH1, IMPDH2, INCA1, INF2, INPP5E, INPPL1, INTS10, INTS11, INTS12, INTS13, INTS14, INTS2, INTS3, INTS4, INTS5, INTS7, INTS8, INTS9, IPO5, IPO7, IPO8, IRGM, IRGQ, ISCA1, ISCA2, ISCU, ISOC1, ISYNA1, ITGA2, ITGA3, ITGAV, ITGB1, ITLN1, ITM2B, ITSN1, IVNS1ABP, IYD, JPT1, JPT2, JUP, KARS1, KAT7, KCTD12, KDM1A, KDM2A, KDM3A, KDM3B, KDM4A, KDM5C, KDSR, KGD4, KHSRP, KIAA0319L, KIAA1217, KIF11, KIF13A, KIF15, KIF20A, KIF20B, KIF23, KIF2A, KIF2C, KIF4A, KIF5B, KIFC1, KLC4, KLF5, KNOP1, KPNA1, KPNA2, KPNA4, KPNA6, KPNB1, KRAS, KRR1, KRT18, KRT8, KSR1, KTI12, KYAT1, L2HGDH, LACTB, LACTB2, LAGE3, LAMA1, LAMB2, LAMB3, LAMTOR1, LAMTOR2, LAMTOR3, LANCL1, LANCL2, LAP3, LARP4, LARP4B, LARP7, LASP1, LAT2, LCP1, LDHA, LEMD3, LEO1, LGALS3, LGALS3BP, LGMN, LHX1, LIAS, LIG1, LIG3, LIMA1, LIMS1, LIN7C, LMAN1, LMAN2, LMBRD1, LMF1, LMF2, LMNA, LMO2, LMTK2, LNPK, LONP1, LPCAT3, LPCAT4, LPGAT1, LRBA, LRCH1, LRCH4, LRIF1, LRP1, LRPAP1, LRPPRC, LRRC1, LRRC41, LRRC59, LRRFIP1, LRWD1, LSM14A, LSM14B, LSM2, LSS, LTN1, LTV1, LUC7L2, LYRM4, M6PR, MACF1, MACROD1, MACROH2A1, MAEA, MAGED2, MAGOH, MAK16, MAN1A2, MAN2A1, MAN2B1, MAN2C1, MANBA, MANF, MAP1S, MAP2K1, MAP2K2, MAP2K3, MAP2K4, MAP2K6, MAP3K20, MAP4K4, MAPK1, MAPK13, MAPK3, MAPK8, MAPK9, MARF1, MARK2, MARK3, MAU2, MBD1, MBNL1, MBNL2, MBNL3, MBOAT1, MBP, MCAT, MCCC1, MCCC2, MCFD2, MCM2, MCM3AP, MCM4, MCM5, MCM7, MCMBP, MCRIP1, MCU, MDH1, MDP1, MEAF6, MED1, MED12, MED14, MED17, MED23, MED24, MED28, MEMO1, MEPCE, MET, METAP2, METTL1, METTL13, METTL15, METTL16, MFF, MFN2, MFSD1, MFSD6, MGME1, MGST1, MIA2, MICAL1, MICALL2, MICOS10, MICOS13, MICU1, MICU2, MIF, MIMS1, MINDY1, MINPP1, MIP, MISP, MIX23, MLEC, MLH1, MMGT1, MMP7, MMS19, MMUT, MOB1B, MOB4, MOCS1, MOCS2, MOCS3, MOGS, MORF4L1, MPC1, MPC2, MPG, MPHOSPH10, MPP1, MPST, MRE11, MRI1, MRM3, MRPL10, MRPL11, MRPL12, MRPL15, MRPL16, MRPL18, MRPL2, MRPL23, MRPL28, MRPL3, MRPL32, MRPL33, MRPL38, MRPL39, MRPL40, MRPL41, MRPL46, MRPL47, MRPL48, MRPL57, MRPL58, MRPS12, MRPS15, MRPS16, MRPS17, MRPS18B, MRPS2, MRPS21, MRPS22, MRPS23, MRPS24, MRPS25, MRPS26, MRPS28, MRPS30, MRPS31, MRPS33, MRPS35, MRPS6, MRPS9, MRTO4, MS4A10, MSH6, MSLN, MSMO1, MSTO1, MT-ATP8, MT-CO1, MT-CO2, MT-ND1, MT-ND4, MT-ND5, MTA2, MTCH2, MTDH, MTERF2, MTF2, MTFP1, MTFR1L, MTG1, MTHFD1, MTHFD1L, MTHFD2, MTOR, MTPAP, MTUS1, MTX1, MUC13, MVD, MYDGF, MYG1, MYO1A, MYO1C, MYO7A, MYOF, NAA16, NAA25, NAA30, NAA35, NAA40, NAAA, NACA, NACC1, NADK2, NAE1, NAMPT, NANP, NAP1L4, NARS1, NAT8, NAXD, NCAPD3, NCAPG2, NCBP1, NCBP2, NCEH1, NCK1, NCK2, NCKAP1, NCOA3, NDC1, NDRG1, NDUFA12, NDUFA13, NDUFA6, NDUFA9, NDUFAF1, NDUFAF2, NDUFAF3, NDUFAF4, NDUFAF5, NDUFAF7, NDUFB9, NDUFV1, NECTIN2, NELFA, NELFB, NEMF, NEO1, NEU1, NFKB2, NFS1, NFU1, NGDN, NGLY1, NHERF1, NHERF4, NHP2, NHSL1, NIBAN2, NID1, NIF3L1, NIFK, NIP7, NIPBL, NIPSNAP2, NIPSNAP3B, NKRF, NKX2-1, NLN, NLRC4, NLRP2B, NLRP6, NMD3, NME1, NME2, NMRAL1, NMT1, NOA1, NOC2L, NOC3L, NOL4L, NOL7, NOL8, NOM1, NONO, NOP10, NOP14, NOP56, NOP9, NOSIP, NPAS1, NPAS2, NPC2, NPM1, NPTN, NQO1, NQO2, NR4A2, NR5A1, NRBP1, NRDC, NRM, NSA2, NSD3, NSDHL, NSFL1C, NSUN2, NSUN5, NT5C, NT5C2, NT5C3A, NT5C3B, NTMT1, NUB1, NUCB1, NUCB2, NUCKS1, NUDCD1, NUDT10, NUDT14, NUDT16L1, NUDT2, NUDT21, NUMB, NUP188, NUP50, NUSAP1, NUTF2, NVL, OARD1, OCIAD1, ODR4, OGFOD3, OLA1, OLFM4, OPTN, ORC1, ORMDL2, OSBP, OSBPL6, OSBPL9, OSGEP, OTUB1, OTUD6B, OXCT1, P4HA1, P4HB, PA2G4, PABPC1, PABPN1, PAF1, PAFAH1B1, PAFAH1B3, PAICS, PAK1, PALS1, PALS2, PAM16, PAN2, PANK1, PAPSS1, PAPSS2, PARD6B, PARL, PARP1, PARP14, PARP2, PARVA, PAXBP1, PBDC1, PBK, PBRM1, PCBD1, PCBD2, PCK1, PCK2, PCLAF, PCNX4, PCSK5, PCSK9, PCYT1A, PDAP1, PDCD10, PDCD2, PDCD4, PDCD5, PDE5A, PDHA1, PDHB, PDIA4, PDIA6, PDK1, PDK2, PDLIM5, PDP1, PDS5B, PDSS2, PDX1, PDXK, PDZD11, PECR, PEF1, PELO, PEX10, PEX19, PEX5, PEX6, PFDN1, PFDN2, PFDN6, PFKM, PFKP, PGAM1, PGK1, PGLYRP1, PGM2, PGM3, PGPEP1, PGRMC1, PGRMC2, PHB1, PHF10, PHF2, PHF6, PHIP, PHPT1, PHYH, PI4KB, PIGK, PIGT, PIGU, PIH1D1, PIK3C3, PIK3R1, PIK3R4, PIP4K2B, PIP4K2C, PIP4P1, PIPOX, PITPNA, PKM, PKN2, PLEC, PLEKHF1, PLEKHF2, PLEKHG3, PLGRKT, PLIN3, PLK1, PLPBP, PLPP6, PML, PMPCB, PNLIPRP2, PNP, PNPT1, POFUT1, POGLUT1, POGLUT2, POLA1, POLD1, POLDIP2, POLE, POLR1E, POLR1F, POLR2A, POLR2G, POP4, POR, PPA1, PPA2, PPIA, PPIB, PPIE, PPIF, PPIP5K2, PPP1CA, PPP1R10, PPP1R12A, PPP1R13B, PPP1R13L, PPP1R14B, PPP1R1B, PPP1R2, PPP1R21, PPP1R7, PPP3CA, PPP4C, PPP4R3A, PPP5C, PPP6R1, PPP6R3, PPT1, PQBP1, PRDM11, PRDX1, PRDX2, PRDX3, PRDX5, PRDX6, PREB, PRIM2, PRKACA, PRKCA, PRKCD, PRKCI, PRKCSH, PRKDC, PRKG2, PRMT5, PROM1, PRORP, PRPF19, PRPF3, PRPF31, PRPF40A, PRPF6, PRPF8, PRRC2A, PRRC2B, PRRC2C, PRUNE1, PRXL2A, PRXL2B, PSAP, PSIP1, PSMA2, PSMA3, PSMA4, PSMA6, PSMA7, PSMB10, PSMB4, PSMB5, PSMB6, PSMC4, PSMC5, PSMC6, PSMD14, PSMD2, PSMD4, PSME1, PSME3IP1, PSMG1, PSMG2, PSMG3, PSPC1, PTBP1, PTBP3, PTEN, PTGES2, PTGES3, PTGR1, PTGR2, PTGR3, PTK2, PTK7, PTP4A2, PTPA, PTPN1, PTPN11, PTPN2, PTRH2, PTRHD1, PTTG1IP, PUS10, PWP2, PWWP3A, PXMP4, PYCR3, PYM1, QDPR, QSOX1, QSOX2, RAB27A, RAB2A, RAB35, RAB3D, RAB41, RAB4A, RAB5A, RAB5C, RAB6A, RAB9A, RABAC1, RABEP1, RABGGTB, RABL6, RACK1, RAD21, RAD54L, RAD54L2, RAE1, RALA, RALBP1, RALGAPA2, RALGAPB, RALY, RAN, RANBP9, RAP1A, RARS1, RARS2, RBBP4, RBBP5, RBFOX2, RBKS, RBM10, RBM15B, RBM17, RBM22, RBM25, RBM26, RBM3, RBM33, RBM4, RBM5, RBM8A, RBMX2, RBP2, RBPMS, RBX1, RCC1, RCC1L, RCL1, RCN2, RDH10, RDH11, RDH13, REEP4, REEP6, REG3G, REG4, RELA, RELCH, RETREG2, RETREG3, RFC1, RGN, RGS13, RHEB, RHOA, RHOG, RHOT1, RHOT2, RIDA, RIF1, RIOX1, RIOX2, RMC1, RMDN1, RMDN3, RNASEH2A, RNASEH2B, RNASEH2C, RNASET2, RNF103-CHMP3, RNF20, RNF213, RNF34, RNF40, RNFT1, RNH1, RNPEP, ROMO1, RP1, RPA1, RPA2, RPA3, RPF1, RPF2, RPIA, RPL10, RPL10A, RPL13, RPL14, RPL15, RPL18, RPL32, RPL36A, RPL5, RPL6, RPLP2, RPP25L, RPP40, RPRD1A, RPRD1B, RPRD2, RPS17, RPS18, RPS19BP1, RPS27A, RPS3A, RPS4X, RPS6KA1, RPS6KA4, RPS6KA5, RPS6KB1, RPS8, RPSA, RRAS2, RREB1, RRM1, RRM2, RRP1, RRP12, RRP15, RRP1B, RRP7A, RRP8, RRP9, RTCA, RTCB, RTF1, RTF2, RTN3, RTN4IP1, RUFY1, RUVBL1, RUVBL2, RWDD4, RYBP, S100A10, S100A11, S100A6, S100G, SACK1B, SAMD9L, SAMM50, SAR1B, SARAF, SARS2, SBDS, SC5D, SCAMP1, SCAMP3, SCARB2, SCCPDH, SCD5, SCFD1, SCFD2, SCG2, SCGB3A1, SCO1, SCP2, SCPEP1, SCRIB, SCYL2, SDCBP, SDCBP2, SDHAF2, SDHC, SDHD, SDR39U1, SEC11A, SEC11C, SEC13, SEC14L2, SEC22A, SEC22B, SEC23IP, SEC61A1, SEC62, SEC63, SEH1L, SELENOI, SELENOO, SELENOS, SELENOT, SENP3, SEPHS1, SEPHS2, SERBP1, SERF2, SERHL2, SERINC3, SERPINB5, SERPINB6, SERPINH1, SETD3, SF1, SF3A1, SF3A2, SF3A3, SF3B1, SF3B4, SF3B6, SFN, SFR1, SFSWAP, SFTPA1, SFTPA2, SGTA, SH2D4A, SH3BP4, SH3GL1, SH3GL2, SH3PXD2B, SHC1, SHPK, SHTN1, SIAE, SIGMAR1, SIRT2, SKP1, SLAIN2, SLC12A2, SLC12A6, SLC12A7, SLC12A8, SLC12A9, SLC15A1, SLC15A4, SLC1A4, SLC1A5, SLC25A1, SLC25A10, SLC25A11, SLC25A13, SLC25A17, SLC25A3, SLC26A3, SLC27A2, SLC27A4, SLC29A1, SLC2A1, SLC2A2, SLC2A5, SLC30A5, SLC30A7, SLC30A9, SLC33A1, SLC35B2, SLC35C1, SLC35F6, SLC38A1, SLC38A2, SLC39A11, SLC39A7, SLC3A1, SLC3A2, SLC43A2, SLC44A1, SLC44A4, SLC5A1, SLC67A1, SLC75A1, SLC7A1, SLIRP, SLX9, SMAD2, SMAD3, SMAP1, SMAP2, SMARCA4, SMARCA5, SMARCB1, SMARCC1, SMARCC2, SMARCD1, SMARCD2, SMARCE1, SMC1A, SMC2, SMC6, SMDT1, SMG9, SMIM24, SMNDC1, SMPDL3B, SMYD3, SMYD5, SNAPIN, SND1, SNF8, SNRNP200, SNRNP40, SNRNP70, SNRPB, SNRPD1, SNU13, SNW1, SNX9, SOAT1, SOAT2, SON, SORBS2, SORL1, SPATS2, SPCS1, SPCS3, SPIN1, SPINT1, SPINT2, SPRYD7, SPTAN1, SPTB, SPTBN1, SPTLC1, SQOR, SREK1, SRGAP2, SRGAP3, SRPRA, SRRM1, SRRT, SRSF10, SRSF12, SRSF2, SRSF3, SRSF4, SRSF6, SRSF7, SRSF9, SS18, SSBP1, SSBP3, SSR1, SSR4, SSRP1, SSU72, ST13, ST14, ST3GAL4, ST3GAL6, ST6GALNAC2, STAG1, STAG2, STAM, STAMBP, STARD10, STARD13, STARD3NL, STAT3, STAU1, STIM1, STK24, STK25, STK3, STK39, STMN1, STN1, STOM, STRAP, STRBP, STRIP1, STT3A, STUB1, STX3, STX4, STX5, STXBP2, STYK1, SUGP1, SULT1B1, SULT1C2, SUMO1, SUMO2, SUMO3, SUPT5H, SUPV3L1, SUZ12, SYAP1, SYF2, SYNJ2BP, SYNRG, SYPL1, SYTL2, SYVN1, TAB1, TACC3, TACO1, TAF6, TAF9, TAMM41, TANGO2, TAPBP, TAPT1, TARS1, TARS2, TAX1BP3, TBC1D22A, TBC1D4, TBCB, TBK1, TBL2, TBL3, TBP, TCAF2, TCEA1, TCERG1, TCP1, TDRD7, TEAD1, TECR, TEP1, TERF2, TERF2IP, TEX30, TFAM, TFB1M, TFIP11, THADA, THAP11, THBS1, THG1L, THOC2, THOC5, THOC6, THOC7, THRAP3, THYN1, TIGAR, TIMM10, TIMM10B, TIMM13, TIMM17B, TIMM23, TIMM50, TIMM8B, TIMM9, TIMMDC1, TJP2, TJP3, TKFC, TM9SF3, TMA16, TMA7, TMCO1, TMED10, TMED2, TMED3, TMED4, TMED5, TMEM11, TMEM120A, TMEM167A, TMEM176B, TMEM208, TMEM230, TMEM236, TMEM245, TMEM253, TMEM256, TMEM59, TMEM97, TMEM9B, TMF1, TMLHE, TMPRSS2, TMPRSS3, TMSB4X, TMUB1, TMX1, TMX2, TNPO1, TNPO3, TNS3, TOM1L1, TOMM22, TOMM34, TOMM40, TOMM5, TOMM7, TOP2A, TOR1A, TOR1AIP2, TOX4, TP53RK, TPI1, TPM1, TPP1, TPRKB, TPRN, TPX2, TRA2B, TRAP1, TRAPPC1, TRAPPC11, TRAPPC13, TRAPPC3, TRAPPC4, TREH, TRIM16, TRIM24, TRIM25, TRIM31, TRIM32, TRIM56, TRIP10, TRMT10C, TRMT1L, TRMT2A, TRMT5, TRMT61A, TRMU, TRNT1, TRRAP, TSEN34, TSLIG1, TSNAX, TSPAN14, TSPAN7, TSPAN8, TSPO, TTC1, TTYH2, TUBA1C, TUBA4A, TUBB, TUBB4B, TUBG1, TWF1, TWF2, TXLNA, TXN, TXNDC12, TXNDC15, TXNDC17, TXNDC9, TXNIP, TXNL1, TYW1, U2AF1, U2AF2, UAP1, UBA1, UBA3, UBA5, UBAC2, UBE2C, UBE2E1, UBE2I, UBE2J1, UBE2K, UBE2M, UBE2S, UBE2V1, UBE2V2, UBE2Z, UBE4B, UBFD1, UBL4A, UBQLN1, UBQLN2, UBQLN4, UBR2, UBR5, UBTF, UBXN1, UCHL5, UCKL1, UEVLD, UFD1, UFL1, UFM1, UFSP2, UGP2, UPP1, UQCC2, UQCC5, UQCR10, UQCRB, URB1, URM1, USO1, USP10, USP31, USP39, USP4, USP5, USP7, USP9X, UTP11, UTP14A, UTP18, UTP20, UTP25, UTP3, UTP4, UTP6, VAMP7, VAPA, VARS1, VAT1, VBP1, VDR, VIL1, VIRMA, VMA21, VPS13A, VPS25, VPS26A, VPS26C, VPS29, VPS35, VPS36, VPS45, VPS4A, VPS50, VPS52, VSIG1, VTA1, VTI1B, VWA5A, VWA8, WAPL, WARS1, WASF2, WASHC4, WASHC5, WBP11, WBP4, WDFY1, WDHD1, WDR26, WDR33, WDR45, WDR46, WDR73, WDR75, WDR77, WDR82, WIPF2, WIZ, WLS, WNK1, WRNIP1, XPNPEP1, XPO1, XRCC6, YAP1, YARS1, YARS2, YBX1, YBX3, YIPF3, YLPM1, YRDC, YTHDF1, YTHDF2, YWHAH, YY1, ZC3H13, ZC3H15, ZC3H18, ZC3H4, ZC3HAV1, ZC3HC1, ZCCHC7, ZDHHC13, ZFAND2B, ZFAND5, ZFAND6, ZFPM1, ZFYVE19, ZMAT3, ZMPSTE24, ZMYM2, ZMYND10, ZNF112, ZNF143, ZNF22, ZNF326, ZNF335, ZNF593, ZNF622, ZNF638, ZNF706, ZNF830, ZNRD2, ZPR1, ZRANB2

Column: DataSheet2.XLSX-MG_to_human-Unnamed_16
Genes (1271): AAAS, AAMDC, AATF, ABCB8, ABCC3, ABCE1, ABCG2, ABHD11, ABRACL, ABRAXAS2, ACAT2, ACBD3, ACD, ACOT13, ACOT2, ACOT8, ACSL1, ACSL3, ACSL4, ACSL5, ACTL6A, ACTR8, ADAM17, ADGRG1, ADI1, ADPRS, AFDN, AFG1L, AFG2A, AGFG1, AHCTF1, AHCYL1, AIFM1, AIMP1, AK6, AKAP1, AKAP9, AKR1B1, AKR1E2, AKR7A2, AKT1, ALDH18A1, ALDH1A1, ALDH1B1, ALG3, ALKBH5, ALYREF, ANGPT4, ANP32A, ANP32B, ANPEP, ANTKMT, ANXA2, ANXA5, ANXA7, AOC1, AP1B1, AP1G1, AP1S1, AP2A1, AP2A2, AP2B1, AP2S1, APEH, APEX1, APOOL, ARFGEF1, ARFGEF2, ARFGEF3, ARHGAP1, ARHGAP17, ARHGAP27, ARHGEF16, ARID5B, ARIH2, ARL6IP1, ARL6IP5, ARL8A, ARMC10, ARPC2, ASF1A, ASPSCR1, ATAD2, ATG3, ATM, ATP5F1A, ATP5F1B, ATP5F1C, ATP5IF1, ATP5ME, ATP5MF, ATP5MK, ATP5PF, ATP5PO, ATP6AP1, ATP6V0A1, ATP6V0D1, ATP6V1A, ATP6V1D, ATP6V1E1, ATP6V1F, ATP6V1G1, ATP8B1, ATPAF2, ATRX, ATXN2L, ATXN3, AURKAIP1, BABAM1, BABAM2, BAD, BAG6, BAK1, BAZ1A, BAZ1B, BAZ2A, BCAP31, BCAR1, BCAT2, BDH1, BLVRA, BOD1L1, BPNT2, BRCC3, BRD2, BRD3, BRD7, BRIX1, BRK1, BROX, BTF3, BUD23, BZW2, C1GALT1C1, C1QBP, C2CD2L, C5orf15, CAB39, CAMK2G, CAMP, CAND1, CAPRIN1, CARMIL1, CAST, CASZ1, CAT, CCAR2, CCDC167, CCDC22, CCDC47, CCDC6, CCDC88C, CCDC90B, CCL25, CCNL1, CCT3, CCT4, CCT7, CCZ1, CD36, CD44, CD46, CD63, CD81, CD82, CD9, CDC123, CDC27, CDC40, CDC5L, CDC73, CDH1, CDHR2, CDHR5, CDIPT, CDK1, CDK12, CDK13, CDK18, CDK5RAP3, CDK7, CDK9, CEACAM1, CELF1, CEP170B, CEP55, CERS2, CERT1, CETN2, CFAP20, CFDP1, CGAS, CHAF1B, CHCHD3, CHEK2, CHERP, CHKA, CHKB, CHMP2A, CHMP5, CIAO1, CIAO2A, CIAO2B, CIAPIN1, CIRBP, CISD1, CKLF, CLCC1, CLDN2, CLDN3, CLDN4, CLIC1, CLINT1, CLIP1, CLPB, CLRN3, CLTC, CLU, CMPK1, CMTR1, CNBP, CNDP2, CNOT11, CNOT12, CNOT2, CNOT3, CNOT9, CNPY2, CNPY3, COA3, COA7, COG1, COG5, COMMD10, COMMD3, COPS2, COPS5, COPZ1, COQ8A, CORO2A, COX7A2L, CPQ, CRAMP1, CSE1L, CSN3, CSNK2B, CSRP1, CSTA, CSTB, CTDSP2, CTDSPL2, CTNNBL1, CTR9, CTU2, CWC22, CYB5B, CYBRD1, CYRIB, CYSTM1, DAND5, DAP, DAXX, DBNL, DCAF11, DCAF13, DCAF7, DCAF8, DCLK1, DCPS, DCUN1D1, DDHD2, DDOST, DDRGK1, DDX19B, DDX20, DDX27, DDX39B, DDX3X, DDX56, DECR1, DECR2, DENND4C, DFFA, DGAT1, DHRS3, DHRS7B, DHX15, DHX9, DIDO1, DIS3, DMAC2L, DMC1, DNAH17, DNAJA1, DNAJA2, DNAJA3, DNAJB6, DNAJC19, DNAJC3, DNAJC7, DNASE1, DNMT1, DNPH1, DOCK9, DOP1B, DPF2, DPH1, DPP4, DPP7, DPYSL2, DRG1, DSC3, DST, DTD1, DTYMK, DYNC1H1, DYNC1LI2, DYNLL1, DYNLRB1, ECI2, ECPAS, EDC3, EEF1AKMT2, EEF1B2, EEF1G, EFL1, EFNB1, EHD1, EHF, EHMT2, EIF1AX, EIF2A, EIF2AK2, EIF3K, EIF3L, EIF3M, EIF4G1, EIF4H, EIF6, ELF3, ELOVL1, ELP1, ELP4, ELP6, EMC2, EMC7, EMC8, EMD, EML4, ENTPD5, EPB41L4B, EPHB2, EPHB3, EPHX1, ERAP1, ERI1, ERLEC1, ERLIN1, ERLIN2, ERMP1, ERP44, ESF1, ESPN, ESRRA, EXOC1, EXOC2, EXOC3, EXOC4, EXOC5, EXOG, EXOSC1, EXOSC10, EXOSC3, EXOSC4, EXOSC5, EXOSC7, EXOSC8, F11R, FA2H, FAF1, FAHD1, FAM162A, FAM234A, FAM3B, FAM3C, FAM50A, FARP1, FARP2, FARS2, FARSA, FARSB, FASTKD4, FBL, FBP2, FBXW11, FCF1, FCHSD2, FERMT1, FGD4, FHL2, FIS1, FKBP1A, FLNA, FNBP1L, FNDC3A, FOXA1, FSD1L, FTH1, FUNDC2, FXN, GART, GATB, GCC2, GCFC2, GCLC, GDI1, GET3, GET4, GFER, GFM1, GFM2, GFPT1, GFUS, GHITM, GID8, GIGYF1, GIGYF2, GIPC1, GLA, GLIPR2, GLOD4, GLRX3, GLUL, GNAS, GNPAT, GNPDA1, GOLGA5, GOLIM4, GOLM1, GPALPP1, GPANK1, GPAT3, GPATCH8, GPKOW, GPR107, GPRC5A, GPT, GRAMD2B, GRK3, GSDMD, GTF2B, GTF2I, GTPBP10, GTPBP4, H1-0, H1-1, H1-2, H1-4, H1-5, H2AZ2, HACD3, HACL1, HACL2, HAGH, HARS2, HCFC1, HDAC6, HDGFL2, HDLBP, HELLS, HELZ2, HGH1, HMBOX1, HMBS, HMG20A, HMGB3, HMMR, HNF4A, HNRNPAB, HNRNPD, HNRNPDL, HNRNPH1, HNRNPH2, HNRNPL, HNRNPLL, HNRNPM, HNRNPU, HNRNPUL1, HPGD, HSCB, HSD17B10, HSD17B11, HSD17B13, HSD17B2, HSD17B4, HSD17B7, HSD17B8, HSDL2, HSP90AA1, HSP90AB1, HSPA14, HSPA8, HSPA9, HTATIP2, HTRA2, HTT, HYOU1, HYPK, IFI30, IGF2BP2, IGF2BP3, IK, IKBKG, IL10RB, ILF2, ILF3, IMP3, INF2, INTS11, INTS12, INTS13, INTS14, INTS3, IPO5, IRGM, IRGQ, ISG20L2, ITGAV, ITGB1, ITLN1, ITM2B, ITPA, ITSN1, ITSN2, IVNS1ABP, IYD, JMJD6, JPT1, KCNK1, KCNQ1, KDM1A, KDM2A, KDM3A, KDM4A, KDM5A, KDM5C, KDSR, KGD4, KIF11, KIF15, KIF20A, KIF20B, KIF22, KIF23, KIF2A, KIF5B, KIFC1, KLC1, KNOP1, KRAS, KRIT1, LAGE3, LAMTOR1, LAMTOR2, LAMTOR3, LANCL2, LAP3, LARP4B, LARS1, LCLAT1, LGALSL, LGTN, LIAS, LIMA1, LIMS1, LIN7C, LLGL1, LMBRD1, LMF1, LMF2, LMNB1, LMTK2, LPCAT3, LPCAT4, LRBA, LRRC41, LRRN1, LSM14A, LSM14B, LSM2, LTN1, LUC7L2, LUC7L3, LYPLA1, LYRM4, LZTS2, MACF1, MAD1L1, MAN2B1, MAN2C1, MAP1S, MAP2K1, MAP2K2, MAP2K3, MAP2K4, MAP2K6, MAP3K2, MAP3K20, MAPK1, MAPK13, MAPK14, MAPK3, MAPK8, MAPK9, MARCKS, MARF1, MAST1, MAT2A, MAU2, MBNL2, MBNL3, MBOAT2, MBOAT7, MCM2, MCRIP1, MCU, MDC1, MEAF6, MECR, MED1, MED12, MED14, MED17, MED23, MED24, MEMO1, MESD, METTL13, MGME1, MGST1, MICAL1, MICAL2, MICOS13, MICU1, MIF, MLX, MMAA, MMGT1, MOB1B, MOB4, MOCS2, MOGAT2, MORC3, MORF4L1, MORF4L2, MPC1, MPP1, MRE11, MRPL10, MRPL12, MRPL14, MRPL15, MRPL22, MRPL23, MRPL27, MRPL30, MRPL37, MRPL39, MRPL4, MRPL40, MRPL46, MRPL47, MRPL48, MRPL49, MRPL58, MRPS12, MRPS15, MRPS16, MRPS17, MRPS18B, MRPS21, MRPS22, MRPS23, MRPS26, MRPS28, MRPS33, MRPS35, MRPS6, MRTFB, MRTO4, MS4A10, MSMO1, MT-CO2, MTA2, MTCH1, MTCH2, MTDH, MTFMT, MTFP1, MTFR1L, MTHFD1, MTMR12, MTOR, MTREX, MTUS1, MTX1, MYH14, MYLK, NAA10, NAA15, NAA25, NAA35, NAA40, NAA50, NAAA, NADK2, NAMPT, NANP, NAPA, NAPRT, NAT2, NAXE, NCAPH, NCBP1, NCBP2, NDRG2, NDUFA13, NDUFA6, NDUFAF1, NDUFAF4, NDUFAF7, NDUFB9, NEDD4, NELFA, NELFCD, NELFE, NEO1, NFS1, NFU1, NHERF1, NHERF4, NIBAN2, NIF3L1, NIP7, NKRF, NKX2-1, NLRC4, NLRP2B, NLRP6, NME1, NOB1, NOC3L, NOL4L, NOL8, NOP14, NOP16, NOP2, NOP58, NPAS3, NPLOC4, NQO1, NR5A1, NRBP1, NRG1, NSA2, NSD2, NSUN2, NSUN5, NT5C, NTMT1, NUCKS1, NUDT16L1, NUFIP2, NUP214, NUP35, NUP58, OCIAD1, OPRK1, OPTN, ORMDL2, OSBPL3, OSBPL8, OSR1, OTUB1, OTUD6B, OXCT1, PABPC1, PABPN1, PAICS, PAK1IP1, PALLD, PAM, PAM16, PAPSS1, PARL, PARP1, PARP9, PATJ, PAXBP1, PBRM1, PCBD1, PCBD2, PCLAF, PCM1, PCSK5, PCYT1A, PDCD10, PDCD2, PDCD6IP, PDCL3, PDF, PDIA4, PDLIM1, PDP1, PDS5B, PDXK, PDZD11, PEBP1, PELP1, PEX19, PEX2, PFDN5, PFDN6, PGK1, PGLYRP1, PGRMC2, PHB2, PHLDB1, PHPT1, PI4KA, PIP4P1, PIPOX, PKN1, PKN2, PLA2G4A, PLEKHA6, PLEKHF1, PLGRKT, PLIN3, PLPP1, PLPP2, PMEPA1, PML, POGLUT1, POGLUT2, POLD4, POLDIP3, POLG, POLR3A, POLR3B, POU2F1, PPID, PPIL1, PPP1R10, PPP1R12A, PPP1R13L, PPP1R14B, PPP1R21, PPP1R8, PPP4C, PPP4R1, PPP4R3A, PPP6R1, PRDM16, PRDX1, PRDX2, PRDX5, PRG3, PRKAA2, PRKACA, PRKDC, PRMT1, PRMT5, PROK2, PROM1, PRORP, PRPF19, PRPF3, PRPF40A, PRRC2B, PRRC2C, PRXL2A, PRXL2B, PSAP, PSEN1, PSIP1, PSMA1, PSMA3, PSMA4, PSMB10, PSMC4, PSME3IP1, PSMG1, PSMG2, PSMG3, PTDSS1, PTGES2, PTH2, PTK2, PTP4A2, PTTG1IP, PUM1, PUM2, PUM3, PUS10, PYCARD, PYM1, QDPR, QSOX2, QTRT1, RAB3D, RAB3GAP1, RAB8A, RABEP1, RAC1, RALBP1, RALY, RAX, RBFOX2, RBM10, RBM12, RBM26, RBM39, RBM5, RBP2, RCOR1, RDH11, RDH14, REEP4, REEP6, REG4, RETREG2, REXO4, RFC1, RHCE, RHOA, RHOT2, RIF1, RIOX1, RIOX2, RMDN1, RMDN3, RNASEH2A, RNF114, RNF2, RNF213, RNH1, RPA1, RPA2, RPL10, RPL7A, RPRD1B, RPRD2, RPS27A, RPS3A, RPS4X, RPS6KA1, RPS6KA3, RPSA, RRP15, RRP8, RSL1D1, RTCB, RTF2, RTN3, RTN4, RUFY1, RUVBL1, RUVBL2, RWDD1, RWDD4, RYBP, S100A10, S100A11, S100G, SACM1L, SAE1, SAMD9L, SAMM50, SAP130, SARAF, SARNP, SART3, SCD5, SCYL1, SDCBP, SDHA, SDHAF2, SDHC, SDR39U1, SEC11A, SEC11C, SEC16B, SEC31A, SELENOS, SERBP1, SERINC3, SERPINB6, SERPINH1, SETD2, SF1, SF3B6, SFR1, SH2D4A, SH3GL1, SH3GL2, SH3GLB1, SH3PXD2B, SHC1, SIGMAR1, SIPA1L3, SIRT2, SKP1, SLC15A4, SLC18A1, SLC1A4, SLC1A5, SLC25A15, SLC25A20, SLC25A3, SLC25A32, SLC25A5, SLC26A2, SLC27A2, SLC27A4, SLC30A5, SLC30A9, SLC39A11, SLC44A1, SLC44A4, SLC46A1, SLC4A4, SLC5A1, SLC67A1, SLC6A4, SLC7A1, SLX9, SMAD2, SMAP2, SMARCA4, SMARCA5, SMARCB1, SMARCD2, SMC2, SMC4, SMC5, SMDT1, SMIM24, SMNDC1, SMOC2, SMPD4, SMYD3, SNRNP200, SNRNP70, SNX9, SPART, SPATS2, SPC25, SPCS1, SPEN, SPG7, SPPL2A, SPRYD7, SPTAN1, SPTLC2, SQOR, SQSTM1, SRA1, SRGAP2, SRM, SRRM2, SRRT, SRSF1, SRSF10, SRSF4, SRSF5, SRSF6, SSBP3, SSU72, ST13, ST14, ST3GAL4, ST6GAL2, ST6GALNAC2, STAR, STARD10, STK25, STK3, STK38L, STMN1, STOM, STOML2, STRAP, STT3A, SULT1B1, SUMO1, SUMO2, SUMO3, SUN1, SUPT16H, SUPT5H, SUPT6H, SUZ12, SWAP70, SYNCRIP, SYNE2, SYNRG, SYTL2, TAF6, TAF9, TAOK3, TAPBP, TBCB, TCAF2, TCERG1, TCF12, TECR, TENT4B, TEP1, TFAM, THRAP3, THYN1, TIMM13, TIMM17A, TIMM17B, TIMM44, TIMM9, TINAGL1, TJP2, TKT, TMA7, TMBIM6, TMED1, TMEM11, TMEM120A, TMEM230, TMEM236, TMEM253, TMEM59, TMEM97, TMUB1, TMX1, TMX2, TMX3, TMX4, TNS3, TOMM40, TOMM6, TOR1A, TOR1AIP2, TOX4, TP53RK, TPX2, TRABD, TRAF3, TRAPPC1, TRAPPC12, TRAPPC4, TRIM2, TRIM24, TRIM25, TRIM28, TRIM31, TRIM33, TRIOBP, TRIP10, TRIP12, TRMT1, TRMT10C, TRMT112, TRMT1L, TRMT5, TRMT6, TRMT61A, TSEN34, TSPAN15, TSPAN7, TSPO, TUBB, TWF2, TXNDC5, TXNRD2, U2AF1, U2SURP, UBA1, UBA6, UBAP2L, UBE2D3, UBE2J1, UBE2K, UBE2L3, UBE2V1, UBE2V2, UBE3A, UBL4A, UBQLN2, UBQLN4, UBR5, UBTF, UBXN4, UBXN7, UFC1, UFM1, UGGT1, UPF1, UQCC1, UQCC2, UQCR10, USE1, USP19, USP34, USP39, USP7, USP8, USP9X, UTP11, UTP25, UTP3, UTP6, VARS1, VARS2, VCPIP1, VIRMA, VMA21, VMP1, VPS25, VPS26C, VPS36, VPS45, VSIG2, VTA1, VTI1B, VWA5A, WAPL, WARS1, WASHC3, WBP11, WDR11, WDR43, WDR46, WDR48, WDR82, WIPF2, WLS, WNK1, WNK2, XPNPEP1, XPO7, YBX1, YBX3, YIPF5, YLPM1, YME1L1, YRDC, YTHDC1, ZC3H11A, ZC3H15, ZC3HC1, ZDHHC13, ZFAND5, ZFAND6, ZFYVE19, ZFYVE9, ZMAT3, ZMPSTE24, ZNF143, ZNF335, ZNF638, ZNF706, ZRANB2, ZSCAN21
